Paper: PMC12113261 (part 2 of 3)
Gene lists read by software from the paper's tables and supplementary files (Rummagene). Names were converted to human gene symbols, whatever the organism studied; row order is not kept.

Column: elife-101170-supp12.xlsx-STBout-Unnamed_0
Genes (1255): ABCC2 ABCF1 ABCG2 ABHD17C ACAD9 ACADVL ACER3 ACKR2 ACO1 ACSF2 ACSL4 ACTR6 ACVR2B ADAM12 ADAM19 ADAM32 ADAMTS6 ADCY5 ADCY7 ADGRG6 ADI1 ADIPOR2 ADK ADM AEN AFF1 AGO1 AGPAT5 AHR AIF1L AK4 AKR1B1 AKT1S1 ALDH18A1 ALDH1L2 ALG12 ALG3 ALK ALKBH5 ALOX5 ALPK3 AMD1 AMFR AMMECR1 AMPD3 ANGPT2 ANKRD10 ANKRD12 ANKRD9 ANO1 ANXA4 ANXA6 AP2M1 AP3D1 AP3S1 AQP11 AQP3 ARAP2 ARF1 ARF6 ARFGAP1 ARFGAP3 ARFGEF2 ARFIP1 ARHGAP12 ARHGAP17 ARHGAP26 ARHGAP30 ARHGAP45 ARHGEF10L ARHGEF12 ARHGEF28 ARL1 ARL4A ARL6IP5 ARNT ATAD1 ATAD2B ATG12 ATG3 ATG7 ATP11A ATP13A2 ATP1A1 ATP1B1 ATP1B3 ATP5F1D ATP6AP2 ATP6V1E2 ATXN2 AZIN1 B4GALT1 BACH1 BAD BAG5 BAG6 BAIAP2 BANK1 BANP BASP1 BAZ2B BBC3 BCAP29 BCAR3 BCKDHA BCL2 BCL6 BCR BET1 BET1L BLTP2 BMAL2 BMP1 BNIP3L BOLA1 BORCS5 BPGM BRAF BRD1 BRD2 BRF1 BRWD1 BTBD9 BTG1 BUD23 BZW2 C1QTNF1 C1orf122 C2orf72 C5orf47 C9 C9orf153 CALM1 CALR CALU CAMK4 CANT1 CAP2 CAPN7 CARD16 CARHSP1 CARM1 CASC3 CASP4 CATSPERB CBLB CC2D2B CCAR2 CCDC117 CCDC13 CCDC137 CCDC183 CCDC186 CCDC30 CCDC33 CCDC34 CCDC59 CCDC9 CCDC93 CCDC97 CCL5 CCNH CCNL2 CCSAP CD164 CD200 CD302 CD46 CD59 CD9 CD96 CDC42BPG CDC42EP1 CDH23 CDK11A CDK11B CDK19 CDO1 CDYL CEBPA CEBPB CEMIP CGA CGB3 CGB5 CGB7 CGB8 CHAD CHCHD10 CHD2 CHMP1B CHODL CHRNE CHST11 CHSY1 CILK1 CKMT1A CKMT1B CLCN7 CLIC3 CLIC4 CLIC5 CLIP2 CLIP4 CLMB CLMN CLTB CLTC CMKLR2 CNBP CNOT3 CNTN5 CNTNAP2 COA7 COASY COG3 COG7 COL28A1 COLGALT1 COPG1 CORIN CORO1B CORO1C COTL1 CPD CPEB4 CRACD CRAMP1 CREB3L2 CREBL2 CREBRF CRELD2 CREM CRIPT CROCC CRYBG1 CRYBG2 CSF2RB CSGALNACT1 CSH1 CSH2 CSNK1E CSNK2A2 CSRNP1 CSRP1 CTC1 CTDNEP1 CTDSP1 CTNNA1 CTR9 CTSA CTTNBP2NL CUL4A CUTC CXXC1 CXXC5 CYB561 CYB561D2 CYP11A1 CYP8B1 CYTH1 CYTH3 DAB2 DACT2 DAGLB DAP DAPK1 DAZAP1 DBNL DCAF1 DCP2 DCPH1 DCTN6 DDX21 DDX6 DEDD DENND10 DENND1A DENND2D DENND4A DENND5B DEPDC4 DESI2 DGKI DGKZ DHCR7 DHRS1 DHRSX DHX32 DHX8 DIAPH1 DIO2 DIXDC1 DLGAP2 DMXL1 DNAJC1 DNHD1 DNMT3A DOT1L DSE DSEL DUS2 DUSP16 DUSP4 DVL1 DVL2 DVL3 DYRK1A DYRK2 EAF1 EBI3 EBP ECH1 ECI1 ECM1 EDEM2 EDF1 EEF1AKMT4 EEF1D EEIG2 EFCAB13 EFHD1 EFR3B EFS EGLN1 EHD1 EIF2A EIF2B4 EIF3A EIF3B EIF3G EIF3H EIF4B EIF4H ELK1 ELL ELL2 ELMO1 ELOC ELOVL7 ELP2 EML2 ENDOU ENTPD1 ENTR1 EOGT EP400 EPAS1 EPRS1 EPS8L1 EPS8L2 ERBB2 ERCC1 ERLIN1 ERP44 ERVK3-1 ESAM ETV3 ETV4 ETV5 EVA1A EVA1B EXOC6B EXPH5 EXT1 EZH1 EZR FAM107B FAM114A1 FAM120A FAM120AOS FAM135A FAM13A FAM156A FAM168A FAM168B FAM171B FAM193B FAM3B FAM43A FAM50A FANCA FANCE FANK1 FARSA FBRS FBXL3 FBXO10 FBXO3 FBXO9 FBXW5 FDPS FDX1 FEZ2 FGD4 FHIP2B FKBP4 FKBP8 FLT1 FLVCR2 FNDC3A FOCAD FOXN2 FRMD3 FRMD4A FRMD6 FRMD8 FSTL3 FTL FUBP3 FYTTD1 G3BP2 GABPB1 GABRR2 GAK GALNT2 GALNT3 GARRE1 GAS7 GASK1A GATA2 GATAD2A GBA1 GBA2 GCAT GCLC GCNT1 GDA GDAP2 GDF15 GDPD1 GDPD5 GFOD2 GFPT2 GH2 GJB7 GLCCI1 GLCE GLDN GLRX GLUL GM2A GMCL1 GNAI1 GNAI2 GNG12 GNS GOLGA3 GOLGA5 GOLPH3 GOLT1A GOLT1B GOSR2 GPBP1L1 GPC3 GPC5 GPR107 GPR137 GPR146 GPR160 GPR78 GPT2 GRAMD1A GRAMD2B GRB14 GRB7 GRHL2 GRIK1 GRIP1 GRK5 GSK3A GSTA3 GSTA4 GTF2A1 GTF2F2 GTF2I GTF2IRD1 GTPBP1 GTPBP4 H1-0 H1-10 H1-2 H1-3 H2AC25 H2AC6 H2BC11 H2BC21 H2BC5 H4C16 H4C8 HACL2 HAPSTR1 HDAC2 HDAC5 HEG1 HELB HERC3 HES2 HEXIM1 HK2 HMG20B HMGCS1 HNRNPL HNRNPUL1 HOOK2 HPCAL1 HRH1 HS3ST3B1 HSD17B1 HSD3B1 HSPA4 HSPA5 HTRA4 HYCC2 HYOU1 ID3 IER2 IER3 IER5 IER5L IFNGR1 IFRD2 IFT20 IGF2BP2 IGF2BP3 IGSF5 IL1R1 IL1RAP IL20RB IL27 IL4R IMPA2 ING4 INHA INHBA INO80C INPP5B INPP5K INSR INTS10 INTS11 INTS15 INTS2 IPPK IQSEC1 IRAK2 IRF2BP2 ISOC1 ITGA1 ITGA5 ITGB3 ITPK1 ITPRID2 ITPRIPL2 IWS1 JADE2 JAK2 JMY JRK JUNB JUND KAT6A KAT7 KAT8 KCNA7 KCNH7 KCTD1 KCTD13 KCTD3 KDM6A KDM7A KIF13A KIF17 KIF5B KISS1 KLC4 KLF4 KLHL24 KLHL5 KLHL8 KLRD1 KMT2E KPNA6 KRABD1 KXD1 KYAT1 KYNU L3MBTL1 LAPTM4A LARP1B LARP4 LARP4B LDLR LEMD3 LEP LEPR LGALS13 LGMN LHFPL3 LIFR LIG3 LIMCH1 LIPG LNPEP LNX1 LONP1 LONRF1 LPIN2 LRIF1 LRP8 LRRC1 LRRC59 LSG1 LSM7 LSS LTBP3 LVRN LYPLA1 LYRM4 MAEA MAFF MAFG MAFK MAML3 MAN1A2 MAN1C1 MAN2A2 MAN2C1 MANF MAOA MAP2K7 MAP3K13 MAP3K5 MAP3K9 MAPK9 MAPRE3 MARCKS MAST4 MBD1 MBD2 MBD6 MBTD1 MCFD2 MCPH1 MEAK7 MED8 MESD METRNL MFSD12 MFSD2A MGAT1 MGAT4C MGAT5 MGST2 MIB2 MICAL1 MICALL2 MICU3 MIDN MIEN1 MINDY2 MISP3 MITF MKLN1 MKNK2 MLH3 MLLT6 MLX MMP24OS MNMIP1 MNT MOB2 MOCOS MOGS MORC2 MORN3 MPLKIP MPRIP MPV17 MROH1 MRPS15 MSL1 MSL2 MTF1 MTFR1 MTHFD1L MTMR10 MTMR4 MTMR6 MTNR1B MTUS1 MVD MVK MYCN MYDGF MYLIP MYLK MYNN MYO5B MZF1 N4BP1 N4BP2L2 NADK NAT9 NAXD NCF4 NCKAP1 NCOA6 NDEL1 NDRG1 NDUFAF2 NDUFS2 NEB NECTIN3 NEURL1 NFIL3 NFKB2 NFKBIZ NFXL1 NIBAN2 NIM1K NOA1 NOP14 NOS3 NOSIP NPAS3 NPEPPS NPIPB2 NPLOC4 NRBF2 NRBP1 NRDC NT5C2 NT5E NTF4 NTN1 NUP188 NUP58 NUS1 OAF OARD1 OBSL1 OCEL1 OGDH OPHN1 OSBP OSBPL6 OSCP1 OSMR OSTC OTUD3 OTUD4 OTUD5 PAAF1 PACS1 PACSIN2 PAFAH1B2 PAG1 PAK1 PAM PANK3 PAPPA2 PAXBP1 PCDH1 PCDH11X PCDH11Y PCID2 PCP4 PCSK7 PDE4D PDE4DIP PDIA3 PDIA5 PDXK PELI1 PELO PEX10 PEX3 PFDN2 PGAP6 PGM2 PGRMC2 PHACTR2 PHF12 PHF2 PHLDB2 PIGH PIK3C2B PILRB PIM3 PIP4K2C PIP5K1C PISD PITPNA PITPNM2 PKIB PKIG PLA2G6 PLCB3 PLCD3 PLCG2 PLCL2 PLCXD2 PLEC PLEKHA5 PLEKHA6 PLEKHH1 PLIN2 PLIN3 PLPP1 PLSCR2 PLXNA3 PMM2 PMPCA PNKD PNPLA2 PNPLA8 POF1B POGLUT3 POLB POLG2 POLR2H POLR3B POMP PORCN PPIL2 PPP1R14B PPP1R14C PPP1R15A PPP1R15B PPP1R1C PPP2R5E PPP5C PPRC1 PRDX6 PREB PRELID3B PREP PRKCE PRKD3 PRLR PROCR PRRC1 PRRG2 PRUNE1 PSCA PSG1 PSG11 PSG2 PSG3 PSG4 PSG5 PSG6 PSG8 PSG9 PTDSS2 PTEN PTGFRN PTP4A2 PTPN21 PTPN23 PTPRJ PTS PUS10 PWWP2B QKI QSOX1 RAB11A RAB11FIP5 RAB2A RAB31 RAB3D RAB3GAP1 RAB4B RAB5C RAB7A RABGEF1 RABL6 RAD54L2 RAD9A RAI14 RANGAP1 RANGRF RAP1A RAPH1 RASA1 RASA2 RBBP6 RBM25 RBM28 RBM3 RBM7 RBMS1 RCC1 RDX RELB RELL1 RELL2 RER1 REST RGPD5 RHBDF1 RHOA RHOB RHOBTB1 RHOBTB3 RHOD RHOQ RHOV RNF112 RNF114 RNF145 RNF169 RNF19A RNF207 RNF6 RNMT RPS6KB2 RRBP1 RRP36 RTEL1 RTN3 RUBCN RUVBL2 RYBP S100A6 S100A9 SACK1F SAFB SAMTOR SAR1B SART1 SAT1 SAV1 SBDS SCAMP3 SCAP SCARB1 SCCPDH SCIN SCOC SDC1 SDF2L1 SEC16A SEC22B SEC23IP SEC24A SEC31A SEC62 SEH1L SEL1L SELENOS SEM1 SEMA3B SENP3 SERAC1 SERINC3 SESTD1 SET SETD1B SETD5 SF3B4 SFXN5 SGF29 SGMS2 SGPP1 SGTA SH2B2 SH2D5 SH3BGRL3 SH3GL1 SH3PXD2A SH3TC1 SH3TC2 SHANK2 SHC1 SIDT2 SIPA1L1 SIRT1 SLAIN2 SLC10A1 SLC11A2 SLC12A8 SLC16A3 SLC23A2 SLC25A30 SLC26A6 SLC27A4 SLC2A11 SLC30A1 SLC30A2 SLC35E1 SLC35F2 SLC37A1 SLC38A1 SLC38A12 SLC38A2 SLC38A3 SLC38A7 SLC39A10 SLC39A6 SLC39A7 SLC39A8 SLC41A2 SLC44A1 SLC5A6 SLC60A2 SLC66A2 SLC6A11 SLC6A2 SLC6A6 SLC6A8 SLC7A1 SLC7A2 SLC7A5 SLCO4A1 SLTM SMAD7 SMARCA4 SMARCB1 SMARCD2 SMCR8 SMURF2 SNRNP70 SNRPA SNRPA1 SNX10 SOCS2 SON SORBS1 SOS2 SP3 SPART SPATA13 SPATA9 SPCS2 SPCS3 SPECC1L SPPL3 SPRY2 SPRY4 SPTLC3 SQLE SRCAP SREBF1 SREBF2 SRGAP3 SRPRB SRSF5 SS18L1 SSU72 ST3GAL1 ST3GAL4 STAG1 STAM STARD13 STARD4 STAT5B STBD1 STEAP4 STIP1 STK10 STK17A STK3 STK40 STRA6 STRIP1 STRN4 STX10 STX11 STX3 SURF6 SUSD6 SVEP1 SWT1 SYDE1 SYF2 SYMPK SYTL3 SYVN1 TAC4 TANK TBC1D1 TBC1D10A TBC1D15 TBC1D20 TBC1D25 TBC1D2B TBC1D30 TBK1 TBL1XR1 TBL2 TBX20 TC2N TCF25 TDRKH TECR TENT5A TEX14 TFAP2A TFG TFPI TFPI2 TGFB1 TGFBR3 TGIF1 TGM2 THRAP3 THSD4 TICAM2 TIGD2 TIMM10B TIMMDC1 TIMP2 TINCR TIPE1 TJP3 TKT TLE5 TM2D3 TM9SF2 TMBIM1 TMCO4 TMED3 TMED7 TMEM106B TMEM117 TMEM120B TMEM134 TMEM167A TMEM184A TMEM184B TMEM265 TMEM39A TMEM39B TMEM41B TMEM50B TMEM80 TMPRSS9 TNFRSF1B TNIP1 TNS3 TNS4 TOLLIP TPBG TRAF2 TRAPPC10 TRAPPC3 TREML2 TRIB1 TRIM25 TRIM33 TRIM34 TRIM58 TRIP11 TRIP4 TRPV6 TSLIG3A TSNAX TSPAN13 TUBB3 TULP4 TUSC3 TWF1 TWIST1 TXNRD1 U2AF2 UBALD1 UBE2W UBQLN1 UBQLN4 UBTF UBXN1 UBXN11 UCHL3 UCK2 UFM1 UGGT1 UMAD1 UNC79 UPP1 UQCRC1 USF2 USP15 USP3 USP33 USP36 USP43 USP46 UTP18 UVSSA UXT VARS1 VCPKMT VEGFB VEZF1 VGLL3 VHL VPS16 VPS51 VSIR VTI1B WASHC1 WBP2 WDR26 WDR37 WDR45 WDR53 WDR89 WIPF2 WIPI2 WNT2B WWC1 XBP1 XPO6 YAF2 YARS1 YIPF6 YJU2 YKT6 YTHDF1 YY1 ZBTB1 ZBTB17 ZBTB21 ZBTB24 ZBTB7A ZBTB7B ZC3H15 ZCCHC7 ZFAND3 ZFAND6 ZFAT ZFP36L2 ZNF143 ZNF212 ZNF24 ZNF276 ZNF28 ZNF281 ZNF468 ZNF586 ZNF587 ZNF611 ZNF703 ZNF707 ZNF746 ZNF770 ZNF777 ZNF778 ZNF827 ZNF83 ZNF845 ZRANB1 ZSWIM4

Column: elife-101170-supp12.xlsx-STBout-gene
Genes (1542): ABCC2 ABCF1 ABCG2 ABHD17C ABTB2 ACAD9 ACADVL ACER2 ACER3 ACKR2 ACO1 ACOX3 ACSF2 ACSL4 ACSS2 ACTR1A ACTR6 ACVR2B ADAM12 ADAM19 ADAM32 ADAMTS6 ADCY5 ADCY7 ADGRG6 ADI1 ADIPOR2 ADK ADM AEN AFF1 AGO1 AGPAT5 AHR AIF1L AK4 AKAP17A AKIRIN2 AKR1B1 AKT1S1 ALAS1 ALDH18A1 ALDH1L2 ALG12 ALG3 ALK ALKBH5 ALOX5 ALPK3 AMD1 AMFR AMMECR1 AMPD3 ANGPT2 ANKRD10 ANKRD12 ANKRD9 ANO1 ANO10 ANXA4 ANXA6 AP2M1 AP3D1 AP3S1 AP5B1 AP5Z1 APOBR APPBP2 AQP11 AQP3 ARAP2 ARF1 ARF6 ARFGAP1 ARFGAP3 ARFGEF2 ARFIP1 ARHGAP12 ARHGAP17 ARHGAP24 ARHGAP26 ARHGAP30 ARHGAP42 ARHGAP45 ARHGEF10L ARHGEF12 ARHGEF26 ARHGEF28 ARID3B ARL1 ARL4A ARL4C ARL5A ARL6IP5 ARL8B ARNT ATAD1 ATAD2B ATAD3A ATG12 ATG13 ATG3 ATG7 ATL3 ATOSA ATP10D ATP11A ATP13A2 ATP1A1 ATP1B1 ATP1B3 ATP2B4 ATP2C2 ATP5F1D ATP6AP2 ATP6V0A1 ATP6V1E2 ATP6V1G1 ATXN2 ATXN7 AZIN1 B4GALT1 BACE2 BACH1 BAD BAG5 BAG6 BAIAP2 BANK1 BANP BASP1 BAZ2B BBC3 BCAP29 BCAR3 BCAS3 BCKDHA BCL2 BCL6 BCL9L BCORL1 BCR BET1 BET1L BLTP2 BMAL2 BMP1 BNIP3L BOLA1 BORCS5 BPGM BRAF BRD1 BRD2 BRF1 BRWD1 BTBD9 BTG1 BUD23 BZW2 C1QTNF1 C1orf115 C1orf122 C1orf21 C21orf91 C2orf72 C5orf47 C9 C9orf153 CALM1 CALR CALU CAMK4 CAMSAP2 CANT1 CAP2 CAPN7 CARD16 CARHSP1 CARM1 CASC3 CASP4 CATSPERB CBLB CC2D2B CCAR2 CCDC117 CCDC13 CCDC137 CCDC183 CCDC186 CCDC30 CCDC33 CCDC34 CCDC59 CCDC69 CCDC9 CCDC93 CCDC97 CCL5 CCNH CCNL2 CCNT2 CCSAP CCSER2 CD164 CD200 CD302 CD46 CD59 CD9 CD96 CDC42BPG CDC42EP1 CDH23 CDK11A CDK11B CDK19 CDO1 CDYL CEBPA CEBPB CEMIP CEP85 CGA CGB3 CGB5 CGB7 CGB8 CHAD CHCHD10 CHD2 CHMP1B CHODL CHRNE CHST11 CHSY1 CILK1 CKMT1A CKMT1B CLCN7 CLIC3 CLIC4 CLIC5 CLIP1 CLIP2 CLIP4 CLMB CLMN CLPB CLTB CLTC CMKLR2 CNBP CNOT3 CNST CNTN5 CNTNAP2 COA7 COASY COBLL1 COG3 COG7 COL28A1 COLGALT1 COPE COPG1 COQ10B CORIN CORO1B CORO1C COTL1 CPD CPEB4 CPPED1 CRACD CRAMP1 CREB3L2 CREBL2 CREBRF CRELD2 CREM CRIPT CROCC CRYBG1 CRYBG2 CSF2RB CSF3R CSGALNACT1 CSH1 CSH2 CSNK1E CSNK2A2 CSRNP1 CSRP1 CTC1 CTDNEP1 CTDP1 CTDSP1 CTNNA1 CTR9 CTSA CTTNBP2NL CUL2 CUL4A CUTC CWC25 CXXC1 CXXC5 CYB561 CYB561D2 CYP11A1 CYP19A1 CYP8B1 CYTH1 CYTH3 DAB2 DACH2 DACT2 DAGLB DAP DAP3 DAPK1 DAZAP1 DBNL DCAF1 DCP2 DCPH1 DCTN6 DDX21 DDX6 DEDD DEDD2 DENND10 DENND1A DENND2D DENND4A DENND5B DEPDC1B DEPDC4 DESI2 DGKI DGKZ DHCR7 DHRS1 DHRS9 DHRSX DHX32 DHX8 DIAPH1 DIO2 DIP2B DIXDC1 DLGAP2 DLX3 DMXL1 DNAJB9 DNAJC1 DNAJC5 DNHD1 DNMT3A DOCK11 DOT1L DSE DSEL DUS2 DUSP16 DUSP4 DVL1 DVL2 DVL3 DYRK1A DYRK2 DYSF EAF1 EBI3 EBP ECH1 ECI1 ECM1 EDEM1 EDEM2 EDF1 EEF1AKMT4 EEF1D EEIG2 EFCAB13 EFHD1 EFR3B EFS EGLN1 EHD1 EHD3 EIF1 EIF2A EIF2B2 EIF2B4 EIF3A EIF3B EIF3C EIF3G EIF3H EIF4B EIF4H ELK1 ELL ELL2 ELMO1 ELOC ELOVL7 ELP2 EML2 ENDOU ENG ENGASE ENTPD1 ENTR1 EOGT EP400 EPAS1 EPB41L1 EPRS1 EPS8L1 EPS8L2 ERBB2 ERCC1 ERLIN1 ERN1 ERP44 ERVK3-1 ERVV-1 ERVV-2 ERVW-1 ESAM ESR2 ETV3 ETV4 ETV5 EVA1A EVA1B EXOC6B EXPH5 EXT1 EZH1 EZR FAM107B FAM114A1 FAM120A FAM120AOS FAM131A FAM135A FAM13A FAM156A FAM168A FAM168B FAM171B FAM193B FAM3B FAM43A FAM50A FANCA FANCE FANK1 FARSA FBRS FBXL3 FBXO10 FBXO11 FBXO25 FBXO3 FBXO9 FBXW5 FDPS FDX1 FEZ2 FGD4 FGD6 FHDC1 FHIP2B FKBP4 FKBP8 FLCN FLT1 FLVCR2 FNBP1 FNDC3A FNIP1 FOCAD FOSB FOXN2 FRMD3 FRMD4A FRMD6 FRMD8 FSTL3 FTL FUBP3 FURIN FYTTD1 G3BP2 GABPB1 GABRR2 GADD45G GAK GALNT2 GALNT3 GARRE1 GART GAS7 GASK1A GATA2 GATAD2A GBA1 GBA2 GBF1 GCAT GCLC GCNT1 GDA GDAP2 GDF15 GDPD1 GDPD5 GFOD2 GFPT2 GH2 GJB7 GLCCI1 GLCE GLDN GLRX GLUL GM2A GMCL1 GMEB1 GMEB2 GNAI1 GNAI2 GNE GNG12 GNS GOLGA2 GOLGA3 GOLGA4 GOLGA5 GOLPH3 GOLT1A GOLT1B GORASP2 GOSR2 GP6 GPBP1L1 GPC3 GPC5 GPR107 GPR137 GPR146 GPR157 GPR160 GPR78 GPT2 GRAMD1A GRAMD2B GRB14 GRB7 GRHL2 GRIK1 GRIP1 GRK5 GSE1 GSK3A GSTA3 GSTA4 GTF2A1 GTF2F2 GTF2I GTF2IRD1 GTPBP1 GTPBP4 GULP1 H1-0 H1-10 H1-2 H1-3 H2AC25 H2AC6 H2BC11 H2BC21 H2BC5 H3C12 H4C16 H4C8 HACL2 HAPSTR1 HBP1 HDAC2 HDAC5 HDLBP HEG1 HELB HERC3 HERPUD1 HES1 HES2 HEXIM1 HIBADH HID1 HK2 HMG20B HMGCS1 HMOX1 HNRNPL HNRNPUL1 HOOK2 HOPX HPCAL1 HRH1 HS3ST3B1 HSD17B1 HSD3B1 HSPA4 HSPA5 HSPB1 HSPB8 HTRA4 HYCC2 HYOU1 ID3 IDH3A IDI1 IER2 IER3 IER5 IER5L IFNGR1 IFRD2 IFT20 IGF2BP2 IGF2BP3 IGSF5 IL1R1 IL1RAP IL20RB IL27 IL4R IMPA2 ING4 INHA INHBA INO80C INPP5B INPP5K INSIG1 INSL4 INSR INTS1 INTS10 INTS11 INTS2 IPPK IQSEC1 IRAK2 IRF2BP2 ISOC1 ITGA1 ITGA5 ITGB3 ITPK1 ITPRID2 ITPRIPL2 IWS1 JADE2 JAK2 JMY JRK JUNB JUND KAT5 KAT6A KAT7 KAT8 KCNA7 KCNH7 KCNN4 KCTD1 KCTD13 KCTD3 KDM6A KDM7A KHK KIF13A KIF17 KIF21A KIF2A KIF5B KISS1 KLC4 KLF4 KLHL21 KLHL24 KLHL5 KLHL8 KLRD1 KMO KMT2C KMT2E KPNA6 KRABD1 KXD1 KYAT1 KYNU L3MBTL1 LAPTM4A LARP1B LARP4 LARP4B LDLR LEMD3 LEP LEPR LGALS13 LGALS16 LGMN LHFPL3 LIFR LIG3 LIMCH1 LIN37 LIPG LNPEP LNX1 LONP1 LONP2 LONRF1 LPIN2 LRIF1 LRP8 LRRC1 LRRC59 LRSAM1 LSG1 LSM7 LSS LTBP3 LTN1 LVRN LYN LYPD3 LYPD5 LYPLA1 LYRM4 MAEA MAFF MAFG MAFK MAML3 MAN1A2 MAN1C1 MAN2A2 MAN2C1 MANF MAOA MAP1LC3B MAP2K7 MAP3K13 MAP3K4 MAP3K5 MAP3K8 MAP3K9 MAPK9 MAPRE3 MARCKS MARK2 MAST4 MBD1 MBD2 MBD6 MBTD1 MC1R MCFD2 MCMBP MCOLN1 MCPH1 MCUR1 MEAK7 MED13 MED26 MED8 MEGF9 MESD METRNL MEX3D MFSD12 MFSD2A MGAT1 MGAT4C MGAT5 MGST2 MIB2 MICAL1 MICALL2 MICU3 MIDN MIEN1 MINDY2 MISP3 MITF MKLN1 MKNK2 MLH3 MLLT6 MLX MMP24OS MNMIP1 MNT MOB2 MOCOS MOGS MORC2 MORN3 MPLKIP MPRIP MPV17 MROH1 MRPS15 MSL1 MSL2 MTF1 MTFR1 MTHFD1L MTM1 MTMR10 MTMR4 MTMR6 MTNR1B MTSS1 MTUS1 MVD MVK MYCN MYDGF MYLIP MYLK MYNN MYO5B MZF1 N4BP1 N4BP2L2 NADK NANS NAT9 NAXD NCF4 NCKAP1 NCOA3 NCOA4 NCOA6 NDEL1 NDRG1 NDUFAF2 NDUFS2 NEB NEBL NECTIN3 NECTIN4 NEURL1 NFIL3 NFKB2 NFKBIA NFKBIZ NFXL1 NHSL1 NIBAN2 NIM1K NOA1 NOP14 NOS3 NOSIP NPAS3 NPEPPS NPFFR2 NPIPB2 NPLOC4 NR2F6 NRBF2 NRBP1 NRDC NSF NT5C2 NT5E NTF4 NTN1 NUDT22 NUFIP2 NUP188 NUP58 NUS1 NXF1 OAF OARD1 OBSL1 OCEL1 OGDH OPHN1 OSBP OSBPL6 OSCP1 OSMR OSTC OTUD3 OTUD4 OTUD5 PAAF1 PACS1 PACSIN2 PAFAH1B2 PAG1 PAK1 PAM PANK3 PAPPA2 PAXBP1 PCDH1 PCDH11X PCDH11Y PCID2 PCP4 PCSK7 PDE4D PDE4DIP PDIA3 PDIA5 PDLIM2 PDPK1 PDXK PELI1 PELO PEPD PEX10 PEX3 PFDN2 PGAP6 PGBD2 PGCKA1 PGF PGM2 PGRMC2 PHACTR2 PHF12 PHF2 PHKG2 PHLDB2 PHLPP1 PHOSPHO1 PIGA PIGH PIK3C2B PILRB PIM3 PIP4K2C PIP5K1C PISD PITPNA PITPNM2 PKIB PKIG PLA2G6 PLB1 PLCB3 PLCD3 PLCG2 PLCL2 PLCXD2 PLEC PLEKHA5 PLEKHA6 PLEKHH1 PLIN2 PLIN3 PLPP1 PLSCR2 PLXNA3 PMM2 PMPCA PNKD PNPLA2 PNPLA8 POF1B POGLUT3 POLB POLG2 POLR2H POLR3B POMP PORCN PPARD PPIL2 PPM1B PPM1D PPP1CB PPP1R14B PPP1R14C PPP1R15A PPP1R15B PPP1R1C PPP2R5E PPP5C PPRC1 PRDX6 PREB PRELID3B PREP PRKAG2 PRKCA PRKCE PRKCZ PRKD3 PRLR PROCR PRRC1 PRRC2C PRRG2 PRUNE1 PSCA PSG1 PSG11 PSG2 PSG3 PSG4 PSG5 PSG6 PSG8 PSG9 PSMA6 PTDSS1 PTDSS2 PTEN PTGES2 PTGFRN PTP4A2 PTPN21 PTPN23 PTPRJ PTS PUS10 PWWP2B QKI QSOX1 RAB11A RAB11FIP5 RAB1A RAB2A RAB31 RAB3D RAB3GAP1 RAB4B RAB5C RAB7A RABGEF1 RABL6 RAD51C RAD54L2 RAD9A RAI14 RALB RANGAP1 RANGRF RAP1A RAP1B RAPH1 RASA1 RASA2 RASAL2 RBBP6 RBM25 RBM28 RBM3 RBM7 RBMS1 RCC1 RDH11 RDH13 RDX RELB RELL1 RELL2 RER1 REST RGPD5 RHBDF1 RHOA RHOB RHOBTB1 RHOBTB3 RHOD RHOQ RHOV RICTOR RIPK2 RNF11 RNF111 RNF114 RNF145 RNF169 RNF185 RNF19A RNF207 RNF6 RNMT RPS6KA5 RPS6KB2 RRBP1 RREB1 RRP36 RTEL1 RTN3 RUBCN RUVBL1 RUVBL2 RYBP S100A6 S100A9 SACK1F SAFB SAMTOR SAR1B SART1 SAT1 SAV1 SBDS SCAMP3 SCAP SCARB1 SCCPDH SCFD1 SCIN SCOC SDC1 SDF2L1 SEC16A SEC22B SEC23IP SEC24A SEC24D SEC31A SEC61A1 SEC62 SECISBP2L SEH1L SEL1L SELENOS SELENOT SEM1 SEMA3B SEMA7A SENP3 SERAC1 SERINC3 SERINC5 SESTD1 SET SETD1B SETD5 SF3B4 SFXN5 SGF29 SGK1 SGMS2 SGPP1 SGTA SH2B2 SH2D5 SH3BGRL3 SH3BP5 SH3GL1 SH3GLB2 SH3PXD2A SH3TC1 SH3TC2 SHANK2 SHC1 SIAH1 SIDT2 SIPA1L1 SIRT1 SIRT7 SLAIN2 SLC10A1 SLC11A2 SLC12A8 SLC16A3 SLC19A2 SLC23A2 SLC25A25 SLC25A30 SLC25A44 SLC26A6 SLC27A4 SLC2A11 SLC2A12 SLC30A1 SLC30A2 SLC35B1 SLC35E1 SLC35F2 SLC37A1 SLC38A1 SLC38A12 SLC38A2 SLC38A3 SLC38A7 SLC39A10 SLC39A6 SLC39A7 SLC39A8 SLC41A2 SLC43A2 SLC44A1 SLC5A6 SLC60A2 SLC66A2 SLC6A11 SLC6A2 SLC6A6 SLC6A8 SLC7A1 SLC7A2 SLC7A5 SLC8B1 SLCO4A1 SLTM SMAD7 SMARCA4 SMARCB1 SMARCD2 SMCR8 SMPD2 SMURF2 SNORC SNRNP70 SNRPA SNRPA1 SNX10 SOCS2 SON SORBS1 SOS2 SP3 SPART SPATA13 SPATA9 SPCS2 SPCS3 SPDYA SPECC1L SPIRE2 SPPL3 SPRY2 SPRY4 SPTLC3 SPTY2D1 SQLE SRCAP SREBF1 SREBF2 SRGAP3 SRP19 SRPRB SRSF5 SS18L1 SSR3 SSU72 ST3GAL1 ST3GAL4 STAG1 STAM STARD13 STARD4 STAT5B STBD1 STEAP4 STIP1 STK10 STK17A STK3 STK40 STON2 STRA6 STRIP1 STRN4 STT3B STX10 STX11 STX3 STX5 SULF2 SURF4 SURF6 SUSD6 SVEP1 SWI5 SWT1 SYDE1 SYF2 SYMPK SYNE2 SYNJ1 SYTL3 SYVN1 TAB3 TAC4 TACC2 TAF13 TALDO1 TANK TAX1BP1 TBC1D1 TBC1D10A TBC1D15 TBC1D20 TBC1D23 TBC1D25 TBC1D2B TBC1D30 TBK1 TBL1XR1 TBL2 TBPL1 TBX20 TBX3 TC2N TCF25 TCL1B TDRKH TEAD3 TECR TENT5A TESK2 TEX14 TFAP2A TFG TFPI TFPI2 TGFB1 TGFBR3 TGIF1 TGM2 THOP1 THRAP3 THSD4 TICAM2 TIGD2 TIMM10B TIMMDC1 TIMP2 TINCR TIPE1 TJP3 TKT TLE3 TLE5 TM2D3 TM9SF2 TM9SF3 TMBIM1 TMCO4 TMED3 TMED7 TMEM106B TMEM117 TMEM120B TMEM134 TMEM167A TMEM184A TMEM184B TMEM214 TMEM265 TMEM38B TMEM39A TMEM39B TMEM41B TMEM50B TMEM80 TMEM94 TMF1 TMPRSS9 TNFAIP3 TNFRSF1B TNIP1 TNIP2 TNS3 TNS4 TOLLIP TOM1 TOP1 TPBG TPCN1 TPP1 TRAF2 TRAPPC10 TRAPPC3 TREML2 TRIB1 TRIM25 TRIM33 TRIM34 TRIM58 TRIP11 TRIP4 TRPV6 TSLIG3A TSNAX TSPAN13 TTC39A TTC7B TUBB3 TULP4 TUSC3 TUT7 TWF1 TWIST1 TXNRD1 TYRO3 U2AF2 UAP1 UBALD1 UBALD2 UBAP1 UBE2B UBE2W UBN2 UBQLN1 UBQLN4 UBR1 UBR5 UBTF UBXN1 UBXN11 UCHL3 UCK2 UFM1 UGGT1 ULK1 UMAD1 UNC13D UNC79 UPP1 UQCRC1 USF2 USP15 USP3 USP33 USP36 USP43 USP46 USP8 UTP18 UVSSA UXT VARS1 VCPKMT VEGFB VEZF1 VEZT VGLL3 VHL VPS16 VPS37A VPS51 VSIR VTI1B WASHC1 WBP2 WDR26 WDR37 WDR45 WDR53 WDR89 WIPF2 WIPI2 WNK2 WNT2B WWC1 WWP2 XBP1 XIAP XPO6 YAF2 YARS1 YIPF2 YIPF6 YJU2 YKT6 YTHDF1 YY1 ZBTB1 ZBTB10 ZBTB11 ZBTB17 ZBTB21 ZBTB24 ZBTB38 ZBTB7A ZBTB7B ZC3H15 ZCCHC7 ZDHHC14 ZFAND3 ZFAND6 ZFAT ZFP36L2 ZMYND8 ZNF114 ZNF143 ZNF212 ZNF217 ZNF24 ZNF276 ZNF28 ZNF281 ZNF292 ZNF468 ZNF552 ZNF586 ZNF587 ZNF611 ZNF662 ZNF697 ZNF703 ZNF707 ZNF746 ZNF750 ZNF765 ZNF770 ZNF777 ZNF778 ZNF827 ZNF83 ZNF845 ZRANB1 ZSWIM4 ZSWIM8

Column: elife-101170-supp12.xlsx-firsttrimester_tissue-Unnamed_0
Genes (802): ABCA5 ABCB1 ABCG2 ABHD11 ABHD17C ACER2 ACER3 ACSL4 ACTR3B ACTR3C ADAM10 ADAM12 ADAM19 ADAMTS6 ADCY7 ADGRG6 ADGRL3 ADHFE1 ADK ADM ADPGK AFF1 AGAP1 AGPAT5 AHR AKT3 ALDH18A1 ALKBH5 ALOX5 AMBRA1 AMD1 AMFR AMOTL1 ANGPT2 ANGPTL4 ANKMY1 ANKRD10 ANKRD12 ANKRD13A ANKRD33 ANKRD9 ANO1 ANXA4 ANXA6 AP3S1 APPBP2 ARF4 ARFGAP1 ARFGAP3 ARFIP1 ARHGAP17 ARHGAP26 ARHGAP30 ARHGAP42 ARHGAP45 ARHGEF12 ARHGEF28 ASCC3 ATAD1 ATG13 ATG16L2 ATG7 ATP11A ATXN7 AZI2 AZIN1 BACH1 BASP1 BAZ2B BCAP29 BCAR3 BCAT2 BCKDHB BCL2 BCL6 BET1 BHLHE40 BLTP3B BMAL2 BMP1 BNIP3L BPGM BRAF BRWD1 BZW1 BZW2 C10orf90 C1QTNF1 C1QTNF6 C1orf115 C21orf91 C2CD3 C2orf72 C6orf62 C9 CACUL1 CALM1 CALU CANT1 CAP2 CAPN6 CAPN7 CASP4 CASTOR2 CATSPERB CBLB CC2D2B CCDC66 CCDC68 CCDC93 CCND3 CCP110 CCSAP CD164 CD200 CD99L2 CDC42EP4 CDK19 CDO1 CDYL2 CEBPA CEBPB CECR2 CEP68 CEP85 CERS4 CGB3 CHD9 CHODL CHPF CHSY1 CILK1 CIRSR CLDN10 CLIC3 CLIC4 CLINT1 CLIP4 CLK1 CLMB CLMN CNN3 CNST COASY COG3 COL28A1 CORO1C CORO2A CORO6 COTL1 CPD CPS1 CPXM2 CRACD CREB3L2 CREBL2 CREBRF CRIM1 CRKL CRLS1 CRY1 CSF1R CSF2RB CSGALNACT1 CSH1 CSH2 CSHL1 CSNK1E CSNK2A2 CTDSP1 CYP11A1 CYP19A1 CYTH3 DAB2 DAGLB DAPK1 DCP2 DDX59 DENND1A DENND2B DENND4A DENND5B DEPDC1B DESI2 DGKI DGKZ DHX32 DHX35 DHX8 DIO2 DLGAP2 DNAH11 DNAJC1 DNASE1 DNMT3A DOP1B DOT1L DPM1 DUSP16 DUSP4 DUSP5 DYNLL1 DYRK1A EBI3 EDEM2 EFHD1 EGLN3 ELL ELL2 ELMO1 ENG ENTPD1 EPS8L1 EPS8L2 ERBB2 ERI1 ERLIN1 ERO1A ERP44 ERRFI1 ETFDH ETV4 ETV5 EVI5 EXOC6B EXPH5 FAM107B FAM114A1 FAM120A FAM120AOS FAM131A FAM135A FAM13A FAM156A FAM171B FAM219A FAM234B FAM43A FANK1 FBLN1 FBRS FDX1 FER1L5 FGD4 FHIP2B FLT1 FLVCR2 FMN1 FNDC3A FNDC3B FNIP1 FOXO3 FSTL3 FURIN FYTTD1 FZR1 GALNT2 GCLC GCM1 GDE1 GDF15 GFOD2 GFPT1 GH2 GLDN GLIS3 GLRX GMEB2 GNG12 GNG7 GOLGA3 GOLGA4 GOLGA5 GOLPH3 GOLT1B GORASP2 GP6 GPC3 GPNMB GPR107 GPR157 GPR160 GPR78 GPRC5C GPT2 GPX4 GRAMD1A GRAMD1B GRAMD2B GRB7 GRIP1 GRK3 GRK5 GSN GTF2A1 GTF2I GTPBP4 GULP1 H2AC6 H4C8 HACL2 HBP1 HDAC2 HERPUD1 HES2 HEXIM1 HID1 HILPDA HK2 HM13 HMG20B HOPX HS3ST3B1 HSD11B2 HSD17B1 HSD3B1 HSDL2 HSPB1 HTRA1 HTRA4 HYCC2 IER2 IFNGR1 IGDCC4 IGF2BP2 IGSF3 IL1R1 IL1RAP IMMP2L IMPA2 INHA INHBA INPP5B INPP5F INSR INTS1 IPPK IRF2BP2 IRS2 ITGA5 ITPK1 ITPRID2 IWS1 JAK2 JMY JPT2 KANSL1L KANSL2 KAT8 KATNBL1 KCNA7 KDM3A KDM4B KDM7A KIAA0232 KIAA0513 KIF13A KIF17 KIF27 KIF2A KLHL24 KLHL5 KLHL8 KLRD1 KMO KMT2E KRT19 KYNU L3MBTL1 LAMA3 LARP4B LCP1 LEP LGALS13 LGALS14 LGALS8 LGMN LHB LIFR LIMCH1 LIMD1 LIPG LMAN1 LNPEP LONP1 LPIN2 LRP8 LRRC1 LSS LYN LYST MACROH2A1 MAFF MAFK MAML3 MAN1A2 MAN1C1 MAOA MAP1LC3B MAP3K13 MAP3K8 MAP3K9 MAST4 MBD2 MBD6 MBTD1 MC1R MEAK7 METTL6 MFSD12 MFSD2A MGAT1 MGAT5 MIA2 MICAL1 MICU3 MID1 MIMS1 MINDY2 MINDY3 MKLN1 MMD MMP11 MOB3A MOCOS MORN3 MSANTD2 MTF1 MTM1 MTMR4 MTMR7 MTNR1B MTSS2 MXI1 MYLIP MYLK MYO5B N4BP2L2 NAA11 NANS NBPF3 NCF1 NDRG1 NECTIN3 NECTIN4 NEURL1 NFU1 NGLY1 NIBAN2 NIPAL1 NMRK1 NMT2 NOS3 NPAS2 NPIPB15 NPIPB4 NRIP1 NT5C2 NT5DC3 NVL OBSCN OBSL1 OGFRL1 OLAH OSBP OSER1 OSMR OSTM1 OTOGL PAFAH2 PAG1 PALM2AKAP2 PAM PANK1 PAPPA PAPPA2 PAQR7 PARD6B PATL1 PCDH1 PCDH11Y PCED1B PCF11 PCP4 PDE4D PDLIM2 PDLIM5 PDXK PELI1 PEX3 PGCKA1 PGM1 PGM2 PGRMC2 PHACTR2 PHF21A PHLDB2 PHYHIPL PIK3AP1 PIK3C2B PIK3R1 PIM3 PIP4K2A PISD PITPNA PKIG PKNOX1 PLCL2 PLEC PLEKHA5 PLEKHA6 PLEKHG6 PLEKHH1 PLIN2 PLIN3 PLXDC2 PLXNA3 PMM2 PNKD POGLUT3 POMP POR PPP1R12C PPP1R14C PPP1R15B PPP1R1C PRDX6 PRKAG2 PRKCE PRKD3 PRLR PRRC1 PRRG1 PRSS8 PSG1 PSG11 PSG2 PSG3 PSG4 PSG5 PSG6 PSG7 PSG8 PSG9 PTEN PTPN1 PTPRJ PTPRQ PTTG1IP PWWP2B PYGL QSOX1 RAB11A RAB11FIP5 RAB17 RAB1A RAB2A RAB3B RAB3GAP1 RAB7A RAD51C RALB RALGAPA2 RANBP2 RANGAP1 RAP1GAP RASA1 RBBP6 RBM22 RBM3 RBMS1 RDH13 REEP5 RELL1 RER1 RHEB RHOBTB3 RIOX2 RIPK2 RIPOR2 RMDN3 RNF103-CHMP3 RNF112 RNF114 RNF145 RNF207 RNF213 RNMT RPS6KA5 RRAS2 RSRP1 RUBCN RYBP S100P SAR1B SASH1 SAT1 SAV1 SCARB1 SCARB2 SCCPDH SCIN SDC1 SDCBP SEC16A SEC22B SEC23A SEC24A SEC24D SEC61A1 SEC62 SELENOI SEM1 SEMA3B SEMA4B SERINC3 SERPINB9 SESN1 SESTD1 SFXN3 SGPP2 SGSM1 SH2D5 SH3BP2 SH3BP5 SH3KBP1 SH3PXD2A SH3TC1 SH3TC2 SHANK2 SIPA1L1 SKAP1 SLC11A2 SLC16A3 SLC23A2 SLC25A35 SLC26A6 SLC26A7 SLC2A11 SLC2A12 SLC30A2 SLC35F2 SLC37A1 SLC38A1 SLC39A8 SLC41A2 SLC43A2 SLC44A1 SLC45A4 SLC4A4 SLC60A2 SLC6A6 SLC71A2 SLC7A2 SMARCB1 SNAP23 SNRNP70 SNX10 SNX8 SORBS1 SOS2 SPART SPATA13 SPATA9 SPDYA SPECC1L SPTLC3 SRCIN1 SREBF1 SRGAP2 SRP19 SRSF5 ST3GAL1 STARD13 STAT5B STEAP4 STK10 STK3 STRA6 STS STX3 STYXL1 SUSD6 SVEP1 SWT1 SYDE1 SYMPK SYNJ2 SYNPO SYT12 TANGO2 TBC1D1 TBC1D15 TBC1D20 TBL1XR1 TBPL1 TBX20 TC2N TDP2 TECR TENT5A TERF2IP TESK2 TFAP2A TFPI TGFB1 TGFBR3 TGIF1 TGM2 THOC7 THOP1 THSD4 THSD7A TIMMDC1 TIMP2 TINCR TIPE1 TLE5 TMBIM1 TMCO4 TMED3 TMEM106B TMEM164 TMEM184B TMEM263 TMEM268 TMEM39A TMEM74B TMEM94 TMF1 TNFRSF1B TNIP2 TNKS TNS1 TOPORS TOR1AIP2 TPBG TPCN1 TPD52 TPD52L1 TRAM2 TRIM14 TRIM25 TRIM5 TRIM55 TRIM62 TRIP11 TRPV6 TTBK2 TUSC3 TWIST1 TXNRD1 UAP1 UBALD1 UBC UBE2B UBE2E3 UBE2Q2 UCHL3 UCK2 UFM1 UMAD1 UNC13D UPP1 USP15 USP3 UTP18 UVSSA VGLL3 VSIR WDR13 WDR86 WHRN WIPI2 WWTR1 XBP1 XIAP XPO6 YIPF2 YIPF6 ZBTB1 ZBTB21 ZBTB38 ZBTB43 ZC2HC1A ZCCHC2 ZDBF2 ZHX2 ZNF114 ZNF117 ZNF292 ZNF354B ZNF554 ZNF586 ZNF626 ZNF703 ZNF706 ZNF761 ZNF777 ZNF813 ZNF83 ZNF91
